Paper: PMC11266026
Source: Rummagene, which extracts columns of genes from supplementary tables. Genes are given as human symbols even where the study used another organism, and not in the table's order.

Column: DataSheet1.PDF-2-Unnamed_6
Genes (19): DNAJC27 TAF4 TMEM18 PSME4 LRMDA FTO CEP120 PPP4C GIPR ZC3H4 STK39 TFAP2B SEC16B ADCY9 CDKAL1 ZEB1 BAIAP2 NAA25 RFLNA

Column: DataSheet1.PDF-3-Unnamed_6
Genes (11): GIPR CDKAL1 STK39 SEC16B ACYP2 TMEM18 PPP4C NAA25 LRMDA FTO ADCY9

Column: DataSheet1.PDF-4-Unnamed_6
Genes (24): GABBR1 RCN3 PTPN11 REEP3 EEIG1 FADS2 LPL CSMD1 CMIP MLXIPL KLHL8 DOCK6 BUD13 PNPLA3 TIMD4 CYP26A1 DOCK7 APOB HGFAC APOC1 NAT2 PCIF1 GCKR ITPR3

Column: DataSheet1.PDF-5-Unnamed_6
Genes (31): GALNT2 LPA TRPS1 AFDN LIPG CSF1 ABCA1 DR1 ZBTB42 APOE VEGFA KLF14 LPL CSMD1 MLXIPL UBE2L3 CETP GPAM CD36 NLRP6 PCIF1 APOA5 BRAP PEPD C4orf17 DUS2 CMIP EXOC6 SNX13 SIPA1 SCARB1

Column: DataSheet1.PDF-6-Unnamed_7
Genes (32): ABO TIMD4 NR1H4 RRBP1 LPL ABCA1 TXNL4B DNAH11 BRAP EVI5 CELSR2 ST3GAL4 CYP7A1 HBS1L OIT3 TRIM5 TRPS1 GPAM CES1 ZHX3 CFHR2 PCSK9 LPA EEIG1 APOB HMGCR RGS12 FCGRT NCOR2 SARM1 QPCTL LIPG

Column: DataSheet1.PDF-7-Unnamed_6
Genes (27): OIT3 PHC1 EVI5 RGS12 CYP7A1 FCGRT GCKR NCOR2 NR1H4 TRPS1 ST3GAL4 ZHX3 LIPG HMGCR TIMD4 ABCA1 TXNL4B CFHR2 GPAM RSPH6A EEIG1 HBS1L APOB CELSR2 DNAH11 APOA5 PCSK9

Column: DataSheet1.PDF-8-Unnamed_6
Genes (25): DLGAP2 PAX4 CAMK2B KCNQ1 HNF1B PKD1L2 HECTD4 MAEA CDKAL1 SLC30A8 MSRA SPC25 FOXA2 ABO IGF2BP2 GLIS3 ARAP1 MTNR1B GCKR OSER1 IDE KSR2 ATXN7 GLP1R FADS2

Column: DataSheet1.PDF-9-Unnamed_6
Genes (14): PAX4 FN3K KCNQ1 OSER1 SLC30A8 IRGM CCT3 ATG16L1 HNF1B MTNR1B ABO HMG20A TMC6 CDKAL1

Column: DataSheet1.PDF-10-Unnamed_6
Genes (13): ATP2B1 SPTBN1 ABCC10 CNTNAP4 SGCZ KCNK3 RGL3 PKD1L2 NHLRC2 PLEKHG1 ALDH2 MSRA FGF5

Column: DataSheet1.PDF-11-Unnamed_7
Genes (11): CHD6 CAPZA1 FGF5 CYP1A2 FURIN RGL3 BRAP ABCC10 NHLRC2 NT5C2 EML6
